Paper: PMC9189333
Source: Rummagene, which extracts columns of genes from supplementary tables. Genes are given as human symbols even where the study used another organism, and not in the table's order.

Column: JCMM-26-3568-s005.xlsx-原始数据-Gene_Name
Caption: considered. The mid parental height of ISS and GH deficiency was shown in Table **S2**  Table S2  Click here for additional data file
Genes (418): RDX, CRTAC1, P4HB, SERPINC1, ALDOB, UMOD, KRT9, PROCR, FAH, CFD, SERPINA4, FGFR1, PF4, CLSTN1, CAT, MB, C4BPB, C1QC, FETUB, PLG, HRG, RNASE4, APMAP, DPEP2, PCOLCE, CR2, CTSD, CCL14, PTGDS, LYVE1, SELENOP, CP, PFN1, B3GNT2, ACTR2, CDH1, CNTN4, F5, CDHR5, TNN, F13B, CTBS, INHBC, PIBF1, ITIH3, ITIH2, DSG2, C4B, AGT, CA2, KRT74, APOA1, CNDP1, LYZ, VTN, PRG4, LCAT, ACTN1, SERPINF2, EFEMP1, FBLN1, SERPINE1, LTA4H, HEG1, LCN2, HLA-A, MMP9, F12, ORM1, RCN1, MASP1, FMOD, KRT10, COL11A2, CFI, MARCO, MAN1A1, ARHGAP40, APCS, C5, CD93, LPA, NOTCH3, CAMP, OLFM1, THBS4, C8B, CNTN1, SPP1, GSN, HYOU1, ALB, PPBP, MED12L, VCL, CFB, APOE, TXN, PI16, ANTXR1, PRDX2, GPI, CDH2, SAA4, APOA2, KRT2, SERPING1, PCSK9, MMP2, F11, ICAM2, S100A9, CFH, TGFBI, MASP2, PCYOX1, SERPINA7, ISLR, VCAM1, PRSS1, IGLL5, LTBP1, FLNA, IGFBP2, NCAM2, ACADL, PLTP, BCHE, PEBP4, H6PD, F7, COL6A3, F13A1, IGFBP3, HSP90B1, AZGP1, TF, APOC4, CFHR5, CLU, TKT, HSPG2, ITIH1, CROCC2, H2BC21, C1R, SERPINA3, S100A7, CHL1, SAA1, ZNF648, C1QA, COMP, ADAMTSL4, BGN, SELL, PON3, KRT36, TAGLN2, PARVB, CDH13, ARHGDIB, KRT16, C8G, APOC1, ITGB3, LBP, COL18A1, NAGLU, IGFBP5, C3, PAM, TLN1, HP, C6, HBD, H2AC20, ECM1, HSPA5, PSMB1, S100A8, CD5L, IGF2R, COL1A1, GC, CD14, ACE, RAP1B, MCAM, SAA2, NID1, HABP2, A2M, APOC2, LAMP1, CD44, AMBP, ABI3BP, SPARC, FCN2, PSMA1, SERPINA11, KLKB1, KRT1, H4C1, PCDH18, ITIH4, VASN, FLG, SOD3, CHAD, KRT14, CACNA2D1, ARMH4, PVR, LDHA, FLT4, CDH5, PTPRJ, SSC5D, SEMA4B, C2, BAG6, SHBG, TNC, PEPD, MINPP1, JCHAIN, SPARCL1, IGFBP4, KRT5, CALU, ANGPTL3, PGK1, LGALS3BP, NEO1, PROS1, HBB, KRT6B, SOD1, C1QB, CST6, CD109, OMD, C7, SPP2, CEP192, TIMP1, ACAN, MRC1, VWF, ICAM1, HBA1, PLA2G7, DSC1, SERPINA10, ACTB, CFP, OIT3, SERPINA6, EVC2, KIT, MMRN2, HAPLN3, DLG2, CFHR3, C8A, APOD, RBP4, ALPL, ALCAM, F9, ANPEP, ENPP2, SBSN, APOC3, AFM, HGFAC, DBH, NRP1, ITGB1, KRT76, RAD52, PROZ, LAMB1, CLPB, PGLYRP2, CRISP3, PRG2, GPLD1, BST1, CORO1A, GP5, GGH, NCAM1, TBL1X, FCGR3A, CFHR2, F2, CASP14, CFHR1, ENO1, APP, CALR, BLMH, ORM2, BNC2, CPQ, C4BPA, CETP, GRN, APOM, MEGF8, PTPRG, FAP, FAM3C, KRT78, C9, CPB2, MMRN1, C1RL, SACM1L, DPP4, FUCA2, CLEC3B, TNXB, FGA, PPIA, KNG1, QSOX1, LAMP2, TPM2, FGL2, PF4V1, NOTCH2, TREML1, TTR, CPN2, BTD, SERPIND1, CDKL1, SERPINA1, CAP1, DCD, IL1RAP, ALDOA, APOL1, PLXDC2, TINAG, APOH, CSF1R, SLC3A2, PON1, PZP, POSTN, CD163, FAF1, CST3, LRP1, FSTL1, ATRN, IGFALS, PKM, FAM184A, MBL2, TPM1, CRP, ADAMTS13, DMKN, SERPINF1, YWHAZ, C1orf56, LTF, AZU1, CPN1, LCP1, HPX, PROC, ENG, LUM, KRT7, NPC2, AHSG, OAF, GNPTG, ITGA2, B2M, LRG1, LDHB, C4A, A1BG, GAPDH, GP1BA, CKM, SERPINA5, MST1, THBS1, MEGF10, AOC3, RARRES2, ADGRF5, F10, FN1, IGFBP1, CA1, PGD, IGF1, C1S, GPX3, VNN1, ABRACL, CD59, APOA4, ITGA2B, FCN3, CILP2, APOB, HPR

Column: JCMM-26-3568-s005.xlsx-可信蛋白-Gene_Name
Caption: considered. The mid parental height of ISS and GH deficiency was shown in Table **S2**  Table S2  Click here for additional data file
Genes (252): CAT, SERPINA6, SERPINA4, SPARC, BCHE, POSTN, C3, APOL1, TNXB, GP5, KRT16, APOE, LCN2, HBA1, CD109, APOD, HRG, VASN, YWHAZ, SERPINF2, CRISP3, KRT6B, FN1, HBB, APOC2, GP1BA, ATRN, SELENOP, C1R, ITGA2B, C4BPA, CP, SERPINA1, ITIH4, C6, KRT10, PKM, LBP, CRP, CD93, PRG4, HP, PRDX2, CFHR5, IGFBP2, PROCR, ACTB, S100A8, NAGLU, SAA4, IGFBP3, KRT5, C4B, APOB, SERPINA3, FGA, SERPINA5, GPLD1, HEG1, APOC4, CKM, LYZ, CLEC3B, PTPRJ, CNDP1, TTR, APOM, CLU, MST1, CILP2, DBH, CPN2, A2M, C2, HGFAC, CFHR3, PROS1, FCN2, IGFALS, C1RL, LRG1, APOC1, C4A, SOD3, C9, KRT1, PI16, ALB, VTN, HLA-A, C5, AHSG, COMP, EFEMP1, SERPINF1, C1QA, ENG, FCN3, PROC, CD163, HABP2, CDKL1, DPP4, C8A, NEO1, F10, PON1, H2BC21, CFD, PON3, KRT74, MBL2, VCL, CDH1, CFH, ECM1, ADAMTS13, FAM184A, S100A9, KNG1, SERPINA10, PFN1, F12, KLKB1, CA2, APMAP, PROZ, BNC2, ANPEP, SHBG, ENO1, F9, C1S, C8B, AZGP1, F7, C1QB, PPIA, ICAM2, C1orf56, SAA1, HPR, VCAM1, C1QC, MEGF8, THBS1, MMP9, SSC5D, NCAM1, PPBP, F2, ICAM1, SERPINC1, CACNA2D1, SELL, PRG2, PZP, MMRN1, CD44, CETP, CST3, C7, IGLL5, MCAM, TAGLN2, APOA2, GSN, THBS4, AOC3, VWF, CD5L, MASP1, APCS, MMP2, ITIH1, LUM, ACTN1, A1BG, APOH, H2AC20, LGALS3BP, PLG, SERPIND1, MASP2, NID1, CTSD, PCYOX1, LDHB, CFHR2, APOC3, BST1, ITIH3, PVR, CPB2, SPP2, CDH13, KRT7, AFM, APOA1, CST6, DCD, JCHAIN, ITIH2, GPX3, PF4, C8G, LCP1, ORM1, MAN1A1, CFB, GC, SERPING1, AGT, TGFBI, PGLYRP2, ORM2, F5, LPA, LAMB1, PLTP, LYVE1, CFP, CD14, UMOD, CA1, AMBP, CRTAC1, HSPA5, F11, CPN1, FBLN1, TF, C4BPB, CFI, APOA4, CFHR1, COL6A3, KRT2, RBP4, KRT14, HPX, KRT9, QSOX1, LCAT, IL1RAP, BTD, SPARCL1, LRP1, BGN, CHL1, SERPINA7, NRP1

Column: JCMM-26-3568-s005.xlsx-IS_control-Gene_Name
Caption: considered. The mid parental height of ISS and GH deficiency was shown in Table **S2**  Table S2  Click here for additional data file
Genes (76): CRISP3, PROZ, MMP9, ORM2, ALB, ORM1, CPB2, KRT10, THBS1, LCN2, COL6A3, APOC3, PI16, HRG, CKM, SELL, ENO1, SERPINA4, FCN2, SERPINA5, CD93, C4BPA, JCHAIN, CTSD, APOA1, SAA1, MCAM, GSN, AOC3, AHSG, CETP, SERPINF2, C1QC, THBS4, C1QA, PCYOX1, PLTP, CILP2, HPR, HLA-A, CRTAC1, BGN, CD5L, PROCR, TAGLN2, GC, SOD3, FN1, KRT2, CRP, YWHAZ, PZP, TNXB, F12, ACTN1, ITGA2B, CFHR1, APMAP, NRP1, C1S, IGFBP2, HP, KRT1, LPA, CFH, DCD, A2M, SERPINA3, C1QB, MEGF8, VCL, C4BPB, CDH13, GPX3, MBL2, APOA4
